Paper: PMC13526774
Source: Rummagene, which extracts columns of genes from supplementary tables. Genes are given as human symbols even where the study used another organism, and not in the table's order.

Column: v1.xml-Table_1-Antibody
Genes (5): BST2, GFAP, ICAM1, ICOSLG, VCAM1

Column: v1.xml-Table_2-Antibody
Genes (5): BST2, CD38, CD82, ICAM1, VCAM1
